Paper: PMC12533382
Source: Rummagene, which extracts columns of genes from supplementary tables. Genes are given as human symbols even where the study used another organism, and not in the table's order.

Column: ADVS-12-e08556-s002.xlsx-Table_S3-Table_S3_Disulfidptosis-related_genes_DRGs
Genes (14): ACTB, ACTN4, CAPZB, CD2AP, DSTN, FLNA, FLNB, INF2, IQGAP1, MYH10, MYH9, MYL6, PDLIM1, TLN1
